Paper: PMC7037360
Source: Rummagene, which extracts columns of genes from supplementary tables. Genes are given as human symbols even where the study used another organism, and not in the table's order.

Column: ijms-21-01147.nxml--Unnamed_0
Caption: and non-mucinous cysts and their subtypes, including serous cystadenoma (SCN) and solid-pseudopapillary neoplasm (SPN) (**Table 2**)  Genetic mutation profile of mucinous and non-mucinous cyst subtypes [34,36,37]KRASGNASVHLCTNNB1SMAD4RNF43NGALglucose
Genes (7): GNAS, KRAS, SMAD4, VHL, CTNNB1, LCN2, RNF43
